Paper: PMC9550700
Gene lists read by software from the paper's tables and supplementary files (Rummagene). Names were converted to human gene symbols, whatever the organism studied; row order is not kept.

Column: 10142_2022_864_MOESM2_ESM.xlsx-DEGs_Low_vs_high_diarrhoea-Supplementary_File_S1_Results_of_differential_gene_expression_analysis_High_vs_Low_diarrhoea_with_normalised_gene_count
Caption: of all DEGs and associated biological processes and pathways are presented in Supplementary File **S1**  (XLSX 3594 kb)
Genes (159): CHI3L1, MRC1, LDB3, CLIC2, TFEC, ASGR1, SPEG, ENOX1, CBLN2, KCNIP4, PPP1R14C, SHISAL1, C3AR1, PTAFR, EPHA7, TFF2, PDZRN4, PRRT1, FOXP2, NCS1, HAND2, IL33R, SIGLEC1, PRDM8, MMP25, BMPR1B, SORBS2, MAP1A, LRMDA, LOX, CLCA2, PCP4L1, TMPRSS15, PLA1A, IL20RA, PLAUR, PSD, RERG, TLR1, FRZB, PRKG1, LRG1, NCR1, SLAMF8, DMBT1, LIPG, B3GALNT1, NPB, CCL22, DACT3, METTL24, SFTPB, PRR15, ART3, MSR1, FNDC5, MMP12, IL6, CTSC, MTUS2, BFSP1, KLF8, MYOM1, OSM, KCNQ5, SLIT1, MSH4, ATP2B2, EMILIN2, P2RY6, DMPK, FCRL6, WASF1, FMOD, CSF3R, CLEC7A, ABCA6, MPEG1, CLEC4F, CLEC6A, RYR3, ATF7IP2, IL1RN, SYNM, ZNF385D, TMEM252, FCGR3A, MYO18B, RARRES1, RTN4RL1, RBM24, SRCIN1, MYH11, ZBTB20, CD86, TXNDC16, SLC2A13, SCIMP, TACR2, ATP1A2, TMEM108, MMP1, SDS, KCNA5, RRAGD, EPM2A, FCGR2B, RBPMS2, ELFN2, AQP9, SLC4A3, ZSWIM5, PILRA, KCNJ3, LRRC72, SVOP, FSIP1, DUSP26, ISLR2, CD300H, S100A9, KCNQ3, CLDN1, SLC2A4, KBTBD12, MYL9, CAV3, LMOD1, DYNC1I1, B4GALT4, CAP2, DES, TNS1, VOPP1, CCDC9B, FBXO32, SYNPO2, KCNN2, TSPAN32, ACTN2, OLFML2B, LRCH2, ACACB, GSTA1, CACNB2, GNLY, TPM2, ACTA1, ADA2, CHRNA1, LYZ, PRF1, CAND2, FAT3, CD68, THSD7A, DBP, CD14, PNCK

Column: 10142_2022_864_MOESM3_ESM.xlsx-STRING_PPI_Stats_Down--Supplementary_File_S2_PPI_network_by_STRING_database_for_down-regulated_DEGs_in_HD_High_Diarrhoea
Caption: of these sub-networks that they are associated with inflammation or bacterial infection (Supplementary File **S2**)  (XLSX 107 kb)
Genes (37): CYFIP1, CYFIP2, BMPR1B, RBPMS2, BMP4, CACNB2, ZBTB20, PRKG1, ROBO2, SLC4A3, CAV3, KCNN2, DYNC1I1, ACACB, WASF1, SLC2A4, ACTA1, RBM24, BFSP1, MYL9, FRZB, ACTN2, NCKAP1, SPEG, NOG, MYO18B, PDZRN4, DES, MYOM1, MYH11, PRDM8, CAP2, HAND2, NCKAP1L, TPM2, RYR3, MYLK

Column: 10142_2022_864_MOESM3_ESM.xlsx-STRING_PPI_Stats_Down--Unnamed_1
Caption: of these sub-networks that they are associated with inflammation or bacterial infection (Supplementary File **S2**)  (XLSX 107 kb)
Genes (37): BMPR1B, EPHA7, SYNM, KCNQ5, ACTN2, KCNIP4, RTN4RL1, DUSP26, MYH11, LRMDA, MYOM1, LDB3, CAV3, TMPRSS15, PRKG1, ATP2B2, FOXP2, CYFIP2, NCKAP1, LMOD1, MYL9, RBM24, BMPR1A, RYR3, NOG, CYFIP1, BRK1, NCKAP1L, HAND2, ATP1A2, WASF1, TPM2, ACTA1, KCNQ3, EPM2A, SLIT1, SLC2A4

Column: 10142_2022_864_MOESM3_ESM.xlsx-STRING_PPI_Stats_Up--Supplementary_File_S2_PPI_network_by_STRING_database_for_up-regulated_DEGs_in_HD_High_Diarrhoea
Caption: of these sub-networks that they are associated with inflammation or bacterial infection (Supplementary File **S2**)  (XLSX 107 kb)
Genes (30): OSMR, SERPINE1, OSM, FCGR2B, IL6ST, IL33R, CTLA4, FCGR3A, CD14, PLAU, MSR1, CD28, IL6, MYD88, MPEG1, PILRA, SLAMF8, C3AR1, S100A8, CSF3R, CLEC7A, PLAUR, CD68, EMILIN2, PTAFR, IL1RN, MRC1, PRF1, CD80, CD86

Column: 10142_2022_864_MOESM3_ESM.xlsx-STRING_PPI_Stats_Up--Unnamed_1
Caption: of these sub-networks that they are associated with inflammation or bacterial infection (Supplementary File **S2**)  (XLSX 107 kb)
Genes (36): IL6, CD86, LOX, CD68, S100A8, MMP25, MMP1, CTLA4, PLAUR, TLR1, PLAU, FCGR3A, MPEG1, MSR1, MRC1, CLIC2, MMP12, OSM, IL6R, SIGLEC1, IL6ST, CD28, CLEC6A, FCRL6, MYD88, IL20RA, TFEC, OSMR, PRF1, CHI3L1, FCGR2B, CCL22, CD80, NCR1, S100A9, PTAFR
